Paper: PMC10245960
Source: Rummagene, which extracts columns of genes from supplementary tables. Genes are given as human symbols even where the study used another organism, and not in the table's order.

Column: media-13.xlsx-Wilms_Tumor-Known_Wilms_tumor_genes_identified
Caption: such Mycn and Max were amongst the negatively selected gene set (Fig. 3G, and **Table S11**)
Genes (11): MAX, WT1, FGFR1, MLLT1, TP53, DICER1, DGCR8, HDAC4, BCOR, CHD4, MYCN

Column: media-13.xlsx-Wilms_Tumor-Known_Wilms_tumor_gene_list
Caption: such Mycn and Max were amongst the negatively selected gene set (Fig. 3G, and **Table S11**)
Genes (30): ACTB, BCOR, CHD4, AMER1, MAP3K4, XPO5, HDAC4, TARBP2, IGF2, BRD7, SIX2, SIX1, MAX, WT1, TP53, DROSHA, ARID1A, ASXL1, SMARCA4, NF1, FGFR1, BCORL1, COL6A3, DICER1, MYCN, DIS3L2, NONO, CTNNB1, MLLT1, DGCR8

Column: media-13.xlsx-CAKUT-Known_CAKUT_genes_identified
Caption: such Mycn and Max were amongst the negatively selected gene set (Fig. 3G, and **Table S11**)
Genes (25): MDM4, ALDH1A2, ITGB1, LGR4, DSTN, KDR, EXOC5, RARB, ID2, DCN, TBX3, DUSP6, NR4A2, RSPO3, MYCN, WT1, POU3F3, NR2F2, YAP1, SOX11, GDF11, TJP2, FOXC1, FGF1, FGFR1

Column: media-13.xlsx-CAKUT-Known_CAKUT_gene_list
Caption: such Mycn and Max were amongst the negatively selected gene set (Fig. 3G, and **Table S11**)
Genes (271): MYCN, ESRP1, FGF8, BMP5, MMP13, ID2, CDH6, FGF2, DCN, SYPL2, KRT23, DACT1, NFIA, PTGS2, TBX1, IRX3, TRAF1, EPHA4, HS3ST6, FGF10, DSTN, ISL1, FMN1, CXCR4, FGF7, CDKN1C, FRS2, MECOM, USF2, PARVA, EXOC5, ALDH1A2, WNT2B, PLAC8, GLI1, IRX2, HGF, ZEB2, ECM1, HOXB3, KLF5, SPOCK2, VSNL1, SIX4, DKK1, GLCE, GPX6, SLC16A6, TRPS1, FZD3, LATS1, NCAM1, GFRA1, TIMP1, SULF2, FAT3, AMER1, ATF2, ACTN3, ADAMTS1, NR4A2, HS6ST1, VEGFA, CTNNB1, HOXB6, TGFBR3, RARG, GATA2, ETV4, KIT, CHST9, MATN4, UPK1A, LRFN2, DLG1, MYOCD, IRX1, EGFR, CALCR, HOXD3, OSR2, SHH, FGF1, EPHA7, EGR1, MMP9, KIF26B, PPP1R1B, PTGIR, KDR, SPRY1, FOXC2, NTN1, DLL1, FGFRL1, PPP3R1, KIF3A, SPACA4, ALCAM, AGTR2, HOXD13, LAMC1, GDNF, ELF5, FOXC1, FGF16, BMPER, HNF4A, SOX4, WNT7B, SCRIB, PAXIP1, TJP2, DUSP6, SHOX2, ALDH1A3, FZD7, NPNT, NF2, GBX2, RAI2, BCL2, RCSD1, HNF1A, HIC1, POU3F3, BMPR2, CD151, TBX2, GRIP2, WNT5A, KISS1R, HOXA3, LGR4, HOXB1, RXRA, GREM1, TCF21, BMPR1B, SNAP91, RERE, TBX3, FGF14, MEOX2, FGFR1, ENC1, FZD8, SEMA3A, NR2F2, WNT6, MDM2, GAS1, GRHL2, HS2ST1, BDKRB2, FZD4, WT1, FOXD1, PTCH1, MET, HPSE, SH2B1, LAMA5, HOXA11, GPR173, HOXC11, WNT8B, ZNF106, HOXD10, ETV5, FAT1, FGF9, LHX1, TGFB2, SOX9, FRY, CEBPA, TSHZ3, TNNT2, GNB3, SPRY2, HCN3, SULF1, HOXB5, CFL1, RBPJ, BMP6, WNT9B, AQP2, STMN4, PAX8, SOST, ATMIN, OSR1, GDF11, CRYM, FJX1, MDM4, WNT4, CER1, BMP7, FSTL1, ROBO1, RARB, RSPO1, PPM1B, BMPR1A, RSPO3, GPC1, RORA, CTNNBIP1, SCARB2, PRKX, UNCX, NR2F1, LZTS2, FGFR2, HAS3, UPK2, MAGED1, SOX8, YAP1, AMOT, SOX12, FAT4, SMAD4, WNT5B, C1QTNF3, EMX2, KEAP1, SOX11, SNAI1, PTPN11, SIM1, REM1, UPK1B, ASIC4, DCHS1, LLGL1, AMOTL2, SLC6A18, FGF18, RARA, CITED1, HOXD8, WNT11, CRIM1, PDE3B, BMP2, SMO, TFCP2L1, DCHS2, ILK, ITGB1, NRXN3, TGM5, CRLF1, AHR, HOXD9, ADCY8, PBX1, UPK3B, PHF19, ESRP2, BCL2L11, DES, HOXD11, DEAF1, ALX1, AMOTL1, FST

Column: media-15.xlsx-hNPC_signature_gene_list-Gene_Symbol
Caption: human NPCs (day 15 to day 80) from different sources (iNPC or primary NPC) (**Table S13**)
Genes (936): PMAIP1, TCEA3, DEK, IL1R1, TMC6, STAT6, AMER2, COLGALT2, GMPR2, GRAMD1B, TFCP2L1, CFAP221, LYPD1, CENPF, CCNJL, SLC4A7, TTC24, PRKRA, PDIK1L, ANKS1A, CYS1, PPARD, PRRG4, WHAMM, LCN12, KIF2A, KCNH6, MCCD1, PRR35, FCGBP, CDC73, LRTM2, HSDL1, SALL1, NHLRC2, DENND5B, DPP4, ATP5MF-PTCD1, B3GALNT2, MSRA, NNAT, PHF19, EHD3, G6PD, NUDT9, PLPPR2, PFKFB3, ZNF106, SEC22C, TMPRSS2, NMRK1, GMPPA, RPP30, MAPK10, GJB1, HTR1F, ZDHHC14, WASF3, MPC2, ZBTB6, TNFRSF8, SPTLC3, PHTF2, BCL7A, SLAIN1, PKHD1, HNF4G, USP6NL, CEP78, USP28, NET1, TBC1D9, GATA3, NOS2, ZC4H2, BCL11B, TAF4, KIF24, FLI1, LRP2, TMEM170A, CAMK2A, NECTIN3, TMC4, XKR7, ARK2C, RASD2, STOX2, TMEM43, HERC6, SSTR2, PEG10, CAP2, AP4E1, JAZF1, ENDOU, ISLR2, FBXO10, GTSE1, SLC36A4, CCDC88A, TRHDE, ABCA4, EPB41L2, PDIA5, FOXJ1, MEAF6, SLF1, TIMELESS, NEFL, BROX, NSL1, TP53I3, ADGRL4, C1S, METRNL, CEP41, CPEB2, GRB14, FAM184B, SYT14, SNX29, HOXC6, ZNF625, CITED1, CLCNKA, EPS8L2, PHKA2, ETNK2, PRKN, RASIP1, NEMP1, SLC38A1, ANXA2, SYTL4, ZNF730, CCDC88C, GOLM1, FAT3, CYBB, ESYT2, CLCN5, OVOL1, FANCM, ERN1, LRRN1, SEC24D, NHERF4, AGXT2, DCC, SERPINF1, KIF26B, ADAMTS20, CALM1, SSUH2, ARHGEF16, TTI1, EMX1, RASGRP3, BMPR1B, KLHL26, ERBB3, RGPD1, MRPL32, GPR4, MIB1, USHBP1, NALCN, SEPHS1, DTNA, STMN1, SPATS2L, SH3BP5, BRIP1, DHRS3, CLDN7, DIXDC1, SGO1, LGI1, RIMS4, CD81, PDE2A, NFKBIB, C1orf210, PHYHIP, SIK2, ZYX, ARHGAP29, SYNE1, STK33, NFKB1, CACHD1, CASP10, NKAIN1, TENM3, TRIM71, PROX1, PMEL, SMTN, CLGN, RADIL, PLK3, CHRND, OSR1, KNTC1, IP6K3, FGF1, STOM, FAM78B, ELOVL2, MED8, PIMREG, ARHGEF19, PPP1R3C, GFRA1, FHL3, FZD3, SLC6A19, PSMA2, EPM2A, PHLDB1, KMO, TPST1, SCN5A, USP37, KANK2, LMCD1, TSPAN15, AMPD2, STUM, ASB18, BLNK, CCBE1, CDCA4, CDC42EP1, ARHGAP11A, ECH1, RET, ZNF385B, LRP8, PPP1R12B, MAOA, GTF2IRD1, SEC61B, OR51E1, CCDC169, SH2D3A, RALB, PUM1, APBA2, SLC15A1, ANKDD1B, MYO6, STRIP2, DDC, CHMP4B, PSTPIP2, ZSWIM5, CORO2B, BCAR3, GABRR2, ROBO4, SLC12A1, GNAS, RTKN2, RBPMS, PPP1R9B, ATP12A, H1-2, GDPD5, RIN1, GNAO1, NPHS1, RHOC, SPRING1, NUCB1, NFKB2, CENPV, ZMAT4, LRATD2, ARL4C, WWP2, TGM2, ANKIB1, PSTK, EGFLAM, MTBP, SLC39A11, PALS1, AATF, HAS2, CDH7, NUSAP1, NR2F2, SPECC1, OSBPL6, DPH1, EPOR, STAC, PODXL2, CDH2, SRCIN1, CEP85, ZNF275, ACVR1B, SMIM24, GALNT2, TNFRSF1A, HECW1, DST, RAB15, PSD4, KAZN, C6orf136, ZNF165, CYB5D1, HSPB6, SLC39A5, SLC15A2, DACT2, TDRD5, GLYCTK, SLC38A11, TBC1D8, FANCI, COL27A1, GNAZ, PRKCB, SFXN5, PLA2G4F, TLK1, PALM3, KCNJ16, ITPKC, IGSF9B, DNAH5, SEMA4B, CTDSPL2, MT1X, TJP1, BTN3A1, DOCK3, STON2, ATRNL1, SIX1, SLC44A4, CFAP157, RBM27, ACSM2A, C1R, CTXND1, CHRNG, MCTP2, NEXN, ETS2, SLC18B1, ZBTB7B, PCYT1B, SMG6, CRY2, DYNLT2B, MADCAM1, ATG101, CHRNA1, PEAR1, CERKL, TFAP2A, PLEKHA4, SCARF1, HERPUD1, HLA-E, PLA2R1, FEM1B, REEP2, FRY, SLC39A7, ACP3, UNG, MSRB1, TMEM252, HOXB9, STAG2, FUT8, TMED8, DOK4, PLEKHH2, CDH15, ITPR1, CPNE7, ATP6V0A4, ARL6IP6, COL4A4, C9orf72, WNK1, RCOR2, CHST10, NPC1L1, ELK3, PLAC1, EMB, DMRT3, C8orf58, SNX9, DYSF, MITF, ATP6V1F, ARHGAP8, CENPK, ADCY1, SFXN3, C12orf57, MYH6, CLDN2, CDC25C, ETFB, ZYG11B, CYP1B1, XKR4, RABL3, TNFRSF19, EFNA2, RGL3, ELMOD2, CA4, AQP6, ATE1, TTC28, MT1F, TTLL7, GPD1, PRRT1B, PLAUR, CDK1, OTULIN, ICA1, PPP1R26, GBX1, STX16, PSIP1, ROR2, DSEL, ZNF385C, BRINP1, SERINC5, SERF2, TNPO1, SQSTM1, DAAM2, GLYAT, SLC22A11, CCDC138, TRIM59, PALS2, A1CF, RBBP4, CALN1, VMP1, RBPJ, ST8SIA4, ZNF718, STK17A, GPRC5B, RFTN1, TMEM51, BCL9L, THSD7A, PDGFC, VEGFA, CLCN4, TMEM213, ROR1, ANXA13, ZFAND2A, PRKD2, SPATA13, CFAP45, PCNT, RRBP1, TSPAN18, ACSM3, TOP2A, IPO9, KIF12, ADH6, NECTIN4, HNF4A, BSPRY, HPSE2, PRDM16, PCOLCE, SLC12A7, MISP3, GRHL2, CCDC9, SEC14L6, SOX7, GINS1, CA2, CBLB, COL2A1, VAV3, XPO1, MYO5A, PPARGC1A, MAB21L4, ADAMTS9, PELO, CHML, IGFBPL1, GTF2A1, CDHR2, SIX2, RAD51AP1, KLHL23, PDS5A, PRTG, ZHX3, CEMIP, DKK1, CCDC74B, PALM2AKAP2, ATP2C1, PLEKHA1, ELAVL4, NKAIN3, KANK3, LY6K, RIPOR1, SCIN, TRIM36, GRIK4, SERPINI1, PRR15L, GRM7, CASP8AP2, MYO7B, TSHZ1, SBK1, UBE2C, MCM2, CRACD, SFRP4, NFIA, CLTB, KSR1, APOL3, MAP7, NSD2, TRIP10, CCDC112, PRXL2A, STARD13, HGD, FGF2, ENTPD5, PPFIBP1, SLC35F3, GNG11, NEK4, LIM2, LAMB1, FRMD1, ANXA11, PDE4DIP, SRGAP1, FMO1, EAF2, MARVELD3, SACS, SKA3, CRABP2, ALDH1L1, GSTK1, LPCAT3, PBRM1, LBX2, SLC5A2, NOTCH4, RNF34, HMGB3, GPC2, APCDD1L, PAQR7, CSF1, TANC1, FAABTP, CPM, MSN, NR1H3, APOM, ZNF273, SMURF1, FSTL3, FUT6, HPN, PEA15, ATP6V0A1, NCALD, SMYD4, NABP1, PPFIBP2, PELI1, MYOM3, ASS1, ACE, ARMC7, ST3GAL6, PLXND1, CREB5, TMEM100, SLC27A2, NR1D1, FAM131B, PLSCR1, SOBP, TBL1XR1, LIN7A, MXD3, IGFBP6, TRIM26, KCNJ3, SPAST, HOXA9, CIT, SPC24, SMIM3, COX6B2, TRIM3, EPB41, ITGA8, RHBG, UACA, ROBO3, SLC34A1, ZRANB3, KCNJ15, HTR7, KNL1, GMCL1, LGALS9, CDK6, TUBD1, SEPTIN6, TMEM237, TNIP2, TMEM139, NRXN1, SP140L, SRD5A1, PDZD7, IFT81, XPNPEP2, TAL1, PHF6, GPR55, FAM149A, PLK4, MYO15A, STX3, CEP72, SKP2, B4GALNT1, MOSPD1, TYRO3, SLC25A21, CKAP2, SIM1, TET1, NPTX2, MDFI, NTRK3, PPL, PDLIM2, CHN1, DBH, YPEL1, NFASC, PRCP, COL4A3, SOX9, HOXB6, CHRM3, RASGRP1, TMC2, ACVR2B, SCUBE3, POU3F3, SLC3A1, TEX15, UBA7, SLC41A1, TUFT1, NFATC3, EYA1, MME, SCNN1A, BRCA1, NFIB, TLCD3B, UBA3, ASIC2, PPP1R3G, NPHS2, AMN, PTGER3, CPNE2, RFX7, KLF5, KIFC1, DDN, RAP1GAP2, RARG, SERTAD1, RHOV, LGR5, RINL, TGFBR3, SHROOM4, SULT1A2, MTCL1, ARSL, ZNF888, ABTB3, CCDC6, PTPRQ, LAMA1, RRAD, TMCC3, BAHCC1, C21orf58, SHISA8, CLIC5, MLLT3, E2F7, NBAS, FBXO24, MRAP2, CCNF, ZNF664, CDC14B, CNIH3, DCUN1D3, MMD, ADAM33, GNL1, PPM1E, EGFL6, MAOB, PDZK1, MCM5, ANKFN1, PER1, ARL10, OSBPL8, DENND6A, TNS2, SIRT2, NT5DC1, FAM107A, GGT1, PODXL, MPPED2, ATP6V1B1, DTX4, MATR3, LDB2, UHRF1, TAMALIN, DLGAP1, CLEC2B, CBX2, PRODH, EPS8L1, PTPRO, FGD4, SASS6, STOX1, TRAIP, TSSK3, CDH3, ERF, CUBN, MAGI2, IER5L, HMGB2, LIMCH1, CACUL1, CRB3, ST6GALNAC3, EMP2, NTNG1, MAGIX, NGF, CRY1, WDR91, TENT5B, RSU1, TSPAN4, SYNPO, MIS18BP1, MUC1, MAP2, CARMIL1, RGS17, RNFT2, HS3ST3A1, HS3ST3B1, TCF3, KCNB2, SLCO4C1, RAB11FIP5, KIAA1549L, GLYATL1, DNAJB2, SHC4, TROAP, COL9A2, KLF16, CRYM, HIC1, BCL6B, CDC25A, MARCHF10, C3orf80, EID2B, FAR1, ITPRIP, GABARAPL1, PRX, KIF11, TNFRSF10D, FAM161A, TFPI2, RCAN1, BMI1, ZNF107, SELENOM, PCTP, FOXC1, COBLL1, SPATA33, UNCX, RAP1GAP, ANKMY1, PLCE1, ATL1, FANCD2, TJP2, ZNF620, PCED1B, KCNK3, CARD10, ADAMTS1, MPHOSPH9, IL20RA, MT1E, PITPNM1, MSI1, STAT5A, INPP4A, SERPINH1, VWA1, SLC14A2, UBC, AGL, CENPQ, HEPN1, RAB17, ANPEP, DDHD2, ERBB4, DHFR, SGO2, CAMKK2, VWA5B1, ABHD10, CALM2, VWA5B2, CYTH3, ORC6, ENAH, DSN1, PCDH15, HAP1, MRC1, IRF6, SLC44A3, A4GALT, NUP160, KIAA1143, SEPTIN3, UGT3A1, MYOCD, TADA1, ARHGEF3, KLHL14, IFFO2, TTK, IFIT3, ZNF385D, XRCC2, KIF19, CCNO, ENTPD2, PIM3, WDR72, CEMIP2, CES4A, ELN, ZDHHC22, SERPINF2, SPC25, GJC1, MROH8, SLF2, SIM2, TMEM255B, TRIM8, INSYN1, UPP1, TNFRSF11B, HERC5, MSANTD1, SEC14L4, SUMF1, PIF1, AP1S2, HOGA1, CPEB4, PLPP1, SPTBN2, AXDND1, MEOX1, CRLF3, HNF1A, MT2A

Column: media-16.pdf-1-Ezh2
Caption: (Thermo Scientific P/N 4453552). Validated gene-specific primers in this study can be found in **Table S14**
Genes (12): PAX2, GDNF, GAPDH, SPTSSB, SALL1, EYA1, SLC22A8, SIX2, OSR1, WT1, UMOD, HOXD11

Column: media-11.xlsx-Genes_Identified-FGF_Signaling
Caption: signaling mediator, and effector proteins, were among the top negatively-selected genes (Fig. 3E, and **Table S9**)
Genes (13): MAPK1, PLAUR, STAT3, MKNK1, FGFR1, GRB2, MAX, MAPK14, MYC, RAC1, CAMK2A, CREB1, DUSP6

Column: media-11.xlsx-Genes_Identified-Wnt_Signaling
Caption: signaling mediator, and effector proteins, were among the top negatively-selected genes (Fig. 3E, and **Table S9**)
Genes (17): PPP3CA, HDAC1, SRCAP, BCL9, GSK3B, SMARCE1, CELSR1, SMARCC1, GNG12, HDAC3, CSNK2A2, PPP2R5D, TLE6, GNB1, AXIN1, INO80, CTNNAL1

Column: media-11.xlsx-Genes_Identified-LIF_Signaling
Caption: signaling mediator, and effector proteins, were among the top negatively-selected genes (Fig. 3E, and **Table S9**)
Genes (7): PRLR, MYC, GRB2, IL13, CRLF2, JAK3, SOCS3

Column: media-11.xlsx-FGF_Signaling_Reference-Symbol
Caption: signaling mediator, and effector proteins, were among the top negatively-selected genes (Fig. 3E, and **Table S9**)
Genes (59): FGFR2, NCAM1, SPP1, FRS2, KLB, PIK3R1, CDH2, IL17RD, HGF, AKT1, SPRY2, FGF23, FGF8, KL, SRC, FGF1, FOS, CTNND1, STAT1, FGF18, MAPK1, GAB1, FGF4, PDPK1, BGLAP, FGF9, MET, STAT3, RUNX2, SOS1, SDC2, JUN, CBL, FGF6, FGFR1, SDC4, DUSP6, FGF17, FGF19, CTTN, PAK4, PLAU, PLCG1, CAMK2A, PLAUR, RPS6KA1, FGFR4, MAPK14, STAT5B, CDH1, SSH1, MAPK3, PIK3CA, FGF2, SHC1, PTK2B, PTPN11, GRB2, MMP9

Column: media-11.xlsx-Wnt_Signaling_Reference-Symbol
Caption: signaling mediator, and effector proteins, were among the top negatively-selected genes (Fig. 3E, and **Table S9**)
Genes (254): ITPR3, CTNNAL1, CDHR1, PCDHAC2, DCHS1, GNA14, CDH16, PPP3R1, PRKCG, PCDHB11, CDH11, PRKCA, CDH12, GNA11, PCDH18, WNT3, CREBBP, PCDHB16, PCDHB13, PCDHA9, FAT2, FZD9, PCDHB14, PCDHGC3, PCDH10, PPP2CA, PCDHGA6, TLE5, INO80, PCDHGA1, PCDHA11, PCDHB10, SMARCD1, WNT8A, PRKCZ, CDH19, TLE4, PPP3R2, CTNNA1, WNT4, GNB3, ARRB2, DACT1, SRCAP, PPP3CB, CTBP1, CSNK2A1, WNT10B, PCDHGA5, SMARCA4, ITPR1, WNT8B, PCDHGB4, TLE3, PCDHB15, WNT7A, FZD2, GSK3B, PPP2R5A, PCDH15, PPP2R5B, SMARCE1, ITPR2, PCDHA8, CDHR2, WNT6, LRP5, SFRP2, GNG3, PCDHGB1, PCDHGA10, PCDH20, GNB2, PCDHGC4, SMARCA5, PCDHGB2, PPP2R5D, PCDHGA8, SMARCA1, WNT9A, WNT10A, PCDHGC5, PPP3CC, PCDHB8, MAP3K7, LRP6, SFRP1, GNG5, HLTF, CSNK1A1, WNT1, GNB4, CDH20, GNG8, CDH7, PCDH12, CTNNB1, GNG7, PCDH19, PCDHA10, GNAQ, HDAC3, GNG4, PCDHB4, PCDHA5, KREMEN1, CELSR1, CDH15, GNB1, SMARCA2, DVL3, CELSR2, FZD8, PYGO2, PCDHGA11, PPP2R5E, FBXW11, WNT5B, CSNK1G3, CDH9, FZD7, SFRP5, WNT2B, LEF1, PCDHA1, SIAH1, WNT11, PCDHA4, PLCB1, SMARCAL1, PCDHA2, WNT2, PCDHAC1, PCDHGA2, WNT5A, SMAD4, PRKCH, PCDHB7, FZD3, PLCB3, CDH17, NKD1, TCF7L1, PCDHGB7, NFATC2, PCDHB2, BCL9, FAT3, ARRB1, FZD6, PPP2CB, CDH6, PRKCI, PLCB2, TBL1Y, PCDH7, PCDHGA7, PCDHGA3, CSNK2A2, FAT1, NFATC4, NLK, CELSR3, DVL2, CSNK1D, KREMEN2, PCDH1, GNG10, TLE2, CDH22, GNG13, CTNNA3, SMAD1, CDH23, PRKCE, NFATC3, PCDHB1, SMARCC1, PCDHA6, PPP2R5C, TBL1X, WNT3A, SMARCB1, SMARCC2, GNG12, CDH2, DVL1, PLCB4, GNG2, CTBP2, CDH10, CDH5, CDH18, PRKCB, PRKCD, SMARCD3, PCDH8, CER1, AXIN1, ARR3, HDAC1, CHD1L, NKD2, PCDHA13, HELLS, WNT16, FZD1, PCDHB3, HDAC8, PCDH11X, CDH24, NFATC1, PYGO1, TLE6, CDH13, CSNK2B, PCDHA3, CDH8, PPP3CA, FZD5, PCDH9, TLE1, SMARCD2, HDAC2, CTNNA2, BTRC, WNT7B, CSNK1A1L, PCDHA12, PCDHB12, GNA15, TCF7L2, PCDH11Y, PCDHGB6, PCDHB6, PRKCQ, PCDHB5, ANKRD6, CSNK1G2, SAG, FZD4, PCDHGA12, CDH1, EP400, CDH3, SFRP4, PCDHA7, CDH4, ARID1A, FZD10, EP300, TBL1XR1, WNT9B, FRZB

Column: media-11.xlsx-LIF_Signaling_Reference-Symbol
Caption: signaling mediator, and effector proteins, were among the top negatively-selected genes (Fig. 3E, and **Table S9**)
Genes (148): PIAS1, STAT5A, IL22RA1, SPRY2, SOCS2, IL15, CSF3, EPOR, AKT3, SPRED1, GH1, IL23R, CSF2RA, IL6R, SOCS1, IL10RB, OSM, BCL2L1, IFNA13, CTF1, MPL, CBL, SOS2, IFNA10, SPRY4, IL23A, EP300, CNTF, IL7, IL12B, GH2, IFNA7, STAT4, IL13, IFNGR1, IL15RA, IFNA4, IFNA16, IL3, IL3RA, SPRY1, OSMR, PIK3CG, MYC, IFNA17, IL19, PIM1, CISH, PRL, TYK2, CRLF2, IL12RB2, SOS1, IL20, CCND2, IL11, CSF3R, CCND1, SOCS7, CSF2, IL4, IFNGR2, PTPN11, IL12A, IL2RG, AKT1, STAT6, LEP, JAK3, IL6ST, IL12RB1, SOCS3, SPRED2, SOCS5, IL20RA, PIK3R3, IL21, IL21R, IFNAR1, IFNA2, IL9R, STAM, IL26, IL6, IFNG, PIK3CA, IL13RA1, PIAS4, STAT5B, STAT1, PIK3CB, IFNA21, STAT2, IL9, JAK1, SPRY3, SOCS4, CCND3, IL2RA, TPO, IRF9, IL2, CNTFR, IL11RA, PIK3CD, IL22RA2, CBLB, PIK3R2, PIK3R5, IFNAR2, AKT2, IL2RB, IL22, PIAS2, CBLC, IL7R, IFNA5, IL13RA2, LIF, IL10RA, PIAS3, IL5, PTPN6, IFNA14, STAM2, IL5RA, IL10, IL4R, IFNA6, TSLP, IFNA8, IFNK, JAK2, GHR, IL24, GRB2, STAT3, PIK3R1, CSF2RB, IFNA1, CLCF1, LEPR, CREBBP, PRLR, LIFR, IFNB1, EPO, IFNW1
